Gene lists read by software from the paper's tables and supplementary files (Rummagene). Names were converted to human gene symbols, whatever the organism studied; row order is not kept.

Genes (735): AAK1 ABI3 ABRACL ACP5 ACTB ACTG1 ACTN4 ACTR3 ACY3 ADGRG5 AICDA ALDOA ALOX5AP ANKRD28 ANXA1 ANXA11 ANXA2 ANXA4 AP1S2 AP2S1 APH1A APMAP APOBEC3G AQP3 ARF3 ARF4 ARF5 ARHGAP24 ARHGAP9 ARHGDIB ARL4C ARL6IP1 ARL6IP5 ARPC1B ARPC2 ARPC3 ARPC5 ARPC5L ATP5F1A ATP5MC2 ATP5MC3 ATP5MF ATP5MK ATP5PB ATP5PF ATP6V0B ATP6V0C ATP6V0D1 ATP6V0E1 ATP6V1D ATP6V1F ATP8B4 ATRX B2M B3GALT4 BANK1 BASP1 BAX BCL11B BCL2A1 BHLHE40 BHLHE41 BLNK BRK1 BSG BST2 BTG1 BTG2 C11orf24 C12orf57 C12orf75 CALHM2 CALM1 CALM2 CALR CAP1 CAPG CAPZB CBLB CCDC141 CCDC50 CCL3 CCL4 CCL4L1 CCL5 CCNH CCR1 CCSER2 CD164 CD180 CD19 CD1C CD2 CD24 CD247 CD37 CD3D CD3E CD3G CD40 CD40LG CD52 CD6 CD63 CD68 CD7 CD74 CD79A CD82 CD84 CD86 CD8A CD8B CD96 CD99 CDC42 CEMIP2 CFL1 CFLAR CHCHD1 CHCHD2 CHD1 CHMP2A CHMP4A CHMP5 CHST12 CIAO2A CIAO2B CIB1 CITED2 CKS2 CLDND1 CLEC2B CLIC1 CLIC3 CLN8 CLTC CMC1 CMTM6 CMTM7 CNN2 COPE COPS9 CORO1A COX5A COX5B COX6A1 COX6B1 COX6C COX7B COX8A COXFA4 CRIP1 CSK CSKMT CSNK2B CST7 CTLA4 CTSB CTSC CTSD CTSH CTSS CTSW CTSZ CXCL13 CXCR3 CXCR6 CYB561A3 CYBA CYBB CYRIA CYRIB CYSTM1 DAAM1 DBI DBNL DDAH2 DDIT4 DDOST DENND2D DNAJB1 DOK2 DOK3 DPYSL2 DRAP1 DUSP1 DUSP23 DUSP4 DYNLL1 DYNLRB1 EBI3 ECH1 ECHS1 EED EEF1A1 EEF1B2 EEF1D EGR2 EGR4 EHD3 EIF3A EIF3E EIF4A3 EIF4E2 EIF5A EIF6 ELOC EMC6 EMP3 ENO1 ENTPD1 EPC1 EPSTI1 ERN1 ERP44 ETFB ETS1 EVL FAS FAU FBXW5 FCGR2B FCRL2 FCRL4 FCRL5 FCRLA FERMT3 FGR FIBP FKBP11 FKBP1A FKBP5 FOS FTH1 FUOM FUT8 FYB1 FYN GABARAP GABARAPL1 GABARAPL2 GAPDH GAPT GATA3 GBP1 GBP5 GDI2 GIMAP4 GIMAP7 GLRX GM2A GNG5 GNLY GPR171 GPR183 GPR34 GPR82 GPRIN3 GPX1 GRINA GRN GSN GSTP1 GTF3C6 GZMA GZMB GZMH GZMK GZMM H2AZ1 H3-3B HAVCR2 HCK HCLS1 HCST HERPUD1 HHEX HLA-A HLA-C HLA-DMA HLA-DMB HLA-DQB1 HLA-DRB1 HLA-DRB3 HLA-DRB4 HLA-F HMGA1 HMGN3 HMOX1 HOPX HSBP1 HSH2D HSP90B1 HSPA1A HSPA1B HSPA6 HVCN1 ICAM1 ICOS ID2 IFI27 IFI27L2 IFI30 IFI35 IFI44L IFI6 IFIT3 IFITM1 IFITM2 IFNG IFNGR1 IGFLR1 IL18BP IL2RB IL2RG IL32 IL6ST IL7R IPCEF1 IRAG2 IRF2BP2 IRF7 IRF8 ISG15 ITGAE ITGAX ITGB2 ITGB7 ITK ITM2A ITM2B IVD JPT1 JUN KDELR2 KLF10 KLRB1 KLRC1 KLRC2 KLRC3 KLRC4 KLRD1 KLRG1 KLRK1 KYNU LAG3 LAMTOR5 LAP3 LAPTM5 LAT LAT2 LBH LCK LCP1 LCP2 LEF1 LEPROTL1 LGALS1 LGALS9 LILRB1 LIMD2 LIMK1 LITAF LPXN LRRK2 LSM2 LSP1 LST1 LTA LTB LY6E LY96 LYST MAP1LC3B MAPRE1 MARCHF1 MCL1 MEA1 MEF2C MIF4GD MNDA MOB1A MRPL20 MRPS6 MS4A1 MS4A7 MSN MT-ATP6 MT-ATP8 MT-CO3 MT-CYB MT-ND2 MT-ND3 MT-ND4L MT2A MTDH MTHFD2 MX1 MXD1 MYADM MYL12A MYL12B MYL6 MYL9 MYLIP MZB1 NAP1L4 NCF2 NCR3 NDUFA13 NDUFB2 NDUFB3 NDUFB8 NDUFS5 NELL2 NFKBIA NIBAN1 NICOL1 NKG7 NOP10 NUCB2 NUDT5 OAS1 OST4 OSTC OSTF1 OXNAD1 PAK1 PARK7 PARP8 PARP9 PARVG PDCD1 PDE3B PDIA3 PDIA6 PEA15 PEBP1 PFDN5 PFN1 PGAM1 PGK1 PGLS PHF14 PHF20L1 PHPT1 PIK3IP1 PIK3R1 PKIG PKM PLAAT4 PLCG2 PLD4 PLEK PLEKHJ1 PNOC POLD4 POMP POU2AF1 POU2F2 PPIA PPIB PPP1CA PPP2CA PPP4C PRDM1 PRDX1 PRDX5 PRELID1 PRF1 PRKCH PRR13 PSAP PSMA2 PSMA6 PSMA7 PSMB10 PSMB2 PSMB3 PSMB8 PSMB9 PSME2 PTPN1 PTPN22 PTPN6 PTPN7 PTPRC PTPRCAP PXK PYCARD RAB11FIP1 RAB31 RAB5IF RABAC1 RABGAP1L RAC2 RALGPS2 RALY RAN RAP1B RASGRP3 RBMS1 RBPJ RBX1 REEP5 RFTN1 RGS1 RGS10 RGS13 RGS2 RHOA RHOC RHOG RILPL2 RNASET2 RNF141 RNF213 RORA RPL10 RPL10A RPL11 RPL12 RPL13 RPL13A RPL15 RPL17 RPL18 RPL18A RPL19 RPL21 RPL22 RPL23A RPL24 RPL26 RPL28 RPL29 RPL3 RPL30 RPL32 RPL34 RPL35A RPL36 RPL36A RPL36AL RPL37 RPL37A RPL38 RPL39 RPL4 RPL41 RPL5 RPL8 RPL9 RPLP0 RPLP1 RPLP2 RPS12 RPS13 RPS14 RPS15 RPS15A RPS16 RPS18 RPS19 RPS20 RPS21 RPS23 RPS25 RPS26 RPS27 RPS27A RPS29 RPS3 RPS3A RPS4X RPS5 RPS6 RPS8 RPS9 RPSA RUNX3 S100A11 S100A4 S100A6 S1PR1 SAP18 SARAF SCAMP2 SCIMP SCPEP1 SEC11A SEC61B SEC61G SELENOH SELENOW SELPLG SEMA7A SEPTIN6 SEPTIN7 SEPTIN9 SERBP1 SERF2 SERINC5 SH2D1A SH2D2A SH3BGRL3 SH3BP1 SH3BP5 SIGLEC10 SIGLEC6 SIRPG SKAP1 SLA SLC12A8 SLC25A5 SLC30A9 SMCO4 SMIM14 SMIM7 SNRNP25 SNX3 SOX5 SPG21 SPI1 SPIB SPOCK2 SRGN SRI SSR4 STAG3 STAMBPL1 STARD3NL STAT1 STING1 STOM STX7 SUB1 SUMO2 SWAP70 SYK SYNE2 SYNGR1 SYNGR2 SYTL3 TAGLN2 TALDO1 TAP1 TAP2 TBCB TC2N TCF4 TCIRG1 TCL1A TERF2IP TESC TFEB THEMIS THEMIS2 TIGIT TIMM17A TLN1 TLR10 TMEM123 TMEM258 TMSB10 TMSB4X TMT1A TNFAIP3 TNFRSF13B TNFRSF1B TNFSF11 TNFSF8 TOB1 TOMM6 TP53INP1 TPI1 TPM3 TPM4 TPT1 TRABD TRAPPC1 TRAT1 TSPAN14 TSPAN3 TSPO TSPYL2 TUBA1A TUBA4A TWF2 TXNIP TYMP TYROBP UBA52 UBC UBE2A UBE2D2 UBE2D3 UBE2I UBE2L3 UBE2L6 UBL5 UBL7 UCP2 UGCG UQCC2 UQCRH UROS VAMP5 VAMP8 VASP VDAC1 VIM VOPP1 VPREB3 VPS28 VPS29 WARS1 WDFY1 WDR83OS XAF1 XBP1 XCL1 XCL2 YBX1 YPEL5 YWHAZ ZAP70 ZBTB20 ZBTB32 ZEB2 ZFP36 ZFP36L2 ZMAT1 ZNF683
Column: 41598_2025_90817_MOESM2_ESM.xlsx-Table2-Unnamed_4

Genes (146): AAK1 ADAM19 ANXA1 ANXA2 AREG BASP1 BCL11B BCL7A BHLHE40 BIRC3 CALHM6 CCL4 CCL5 CCR7 CD19 CD1C CD2 CD22 CD247 CD28 CD37 CD3D CD4 CD52 CD6 CD69 CD7 CD72 CD74 CD79A CD79B CD83 CHST2 CLEC2B CLTB CPNE5 CST7 CXCR5 CYBB DDX21 DDX3Y DUSP5 EGR1 EGR3 EIF1AY FCER2 FCRL1 FCRL4 FCRL5 FYB1 FYN GADD45B GATA3 GLRX GLUL GPR18 GRB2 GZMK H3-3A HBA2 HBB HERPUD1 HES1 HIPK2 HSP90AA1 HSP90AB1 HSPA1A HSPA1B HSPB1 HVCN1 ICOS ID2 ID3 IER2 IFI44L IL32 IL4R IL7R IRF2BP2 IRF2BPL ITK JCHAIN KDM4B KLF10 KLF6 LAPTM5 LEPROTL1 LIMD2 LPXN MAF MDH2 MS4A1 MUCL3 NCF1 NCKAP1L NCOR2 NELL2 PAX5 PBXIP1 PDE4D PDIA6 PHACTR1 PIM2 PLD4 PLEK PNOC POU2F1 POU2F2 PSCA RAC2 RALGPS2 REL RIN3 RPS26 RPS3 RPS4X RPS4Y1 RUBCNL S100A11 S100A6 SEMA7A SH3BP5 SLC2A3 SLFN5 SPIB SPOCK2 SRGN STAT1 SYNE2 TBCB TCF4 TCF7 TCL1A TFF1 TMSB4X TNFAIP3 TPT1 TSC22D3 TSTD1 TXN2 TXNIP UBALD2 UQCRB VPREB3 VSIG1 YBX3
Column: 41598_2025_90817_MOESM2_ESM.xlsx-Table3-Unnamed_4

Genes (615): A2ML1 ABCA12 ABCB1 ABI3 ABTB1 ACAP1 ACP5 ACSL4 ADA2 ADAM8 ADCY1 ADORA3 AGMO AKNA ALOX5 ALOX5AP ANKH ANPEP AOAH APOBEC3G APOBR AQP9 ARHGAP25 ARHGAP26 ARHGAP30 ARHGAP9 ARHGEF3 ARHGEF5 ARHGEF6 ARID5A ARMC10 ARPC1A ARRB2 ARRDC5 ASAH1 ATF5 ATOSB ATP6AP2 ATP8B4 ATXN1 AZGP1 BAIAP2L1 BARX2 BEST1 BMP2K BPIFA1 BTG2 BTK BTN3A1 BUD31 C11orf21 C19orf38 C1QA C1QB C1QC C3AR1 C5AR1 C5AR2 C6orf141 CAPN8 CARD16 CARD8 CBLB CCDC150 CCDC88B CCL18 CCL3 CCL3L1 CCL4 CCL4L2 CCL5 CCL8 CCN2 CCNI CCR1 CCR5 CD14 CD180 CD2 CD244 CD247 CD28 CD300A CD300C CD300LF CD33 CD37 CD38 CD3D CD3E CD3G CD4 CD5 CD52 CD53 CD6 CD68 CD72 CD8A CD8B CD93 CD96 CDIN1 CEACAM3 CEACAM4 CEBPB CECR2 CETP CFP CKM CLC CLDN12 CLEC4A CLEC5A CNOT6L COL13A1 COL4A3 CORO1A CPVL CPXM2 CR1 CREB5 CRTAM CSF1R CSF2RB CSF3R CSMD3 CST3 CST6 CST7 CTAGE15 CTSA CTSS CXCL12 CXCL16 CXCL5 CXCR1 CXCR2 CXCR3 CXCR4 CYP3A5 CYTH1 CYTH4 CYTIP DAB1 DAB2 DCAF17 DENND1C DENND5A DHRS2 DNAJA3 DOCK2 DOCK8 DOK2 DOK3 DPEP2 DPT DTHD1 DTYMK EBPL EGR2 ELMO1 EMILIN2 EMP2 EMP3 EOMES EPS8L2 ETV4 EVI2A EVI2B F13A1 FAM111B FAM117A FAM185A FAM78A FASLG FBXO22 FCAR FCGR2A FCGR2B FCGR2C FCGR3A FCGR3B FCN1 FCRL6 FERMT3 FES FFAR2 FGD3 FGL2 FGR FLI1 FLRT1 FMNL1 FOXC2 FPR1 FPR2 FRMD5 FUCA1 FYN GAB3 GADD45B GBP4 GBP5 GCNT3 GCSAML GFRA2 GIMAP1 GIMAP4 GIMAP5 GIMAP7 GJB2 GLIPR1 GLIPR2 GMFG GMIP GNAI2 GNLY GNS GPR108 GPR171 GPRIN3 GPSM3 GRK6 GRM1 GSTA2 GSTM1 GSTM4 GTF2I GTPBP10 GYPC GZMA GZMB GZMH GZMK HAVCR2 HBA1 HBA2 HCK HCST HERPUD1 HHEX HHIPL2 HK3 HKDC1 HLA-A HLA-B HLA-C HLA-DMB HLA-DPB1 HLA-DQA1 HLA-DQB1 HLA-DRB1 HLA-E HLA-F HMOX1 HOXC10 HOXC6 HOXC8 HOXC9 HP HPGDS HPSE HRH2 HS3ST2 HTRA4 ICAM3 IFFO1 IFITM2 IGFBP5 IGFL2 IGSF6 IKZF1 IL10RA IL12RB1 IL17RA IL1R2 IL2RB IL2RG IL4I1 IQGAP2 IQSEC1 IRF1 ITGA4 ITGA5 ITGAD ITGAL ITGAM ITGAX ITGB2 ITGB6 ITGB7 ITGBL1 ITK ITM2A JAM3 JAZF1 KANK4 KCNAB2 KEL KIF21B KLF2 KLHL41 KLHL6 KLRC1 KLRC2 KLRC3 KLRC4 KLRD1 KRIT1 KRT80 LAG3 LAIR1 LAPTM5 LAT2 LCK LCP1 LCP2 LILRA4 LILRA5 LILRA6 LILRB2 LILRB3 LILRB5 LIMD2 LIPA LMO3 LMOD2 LMOD3 LOXHD1 LRATD2 LRP2 LRRC25 LSM5 LSP1 LST1 LTBP1 LY86 LYL1 LYVE1 MACC1 MAF MAGI3 MAGOHB MAL2 MAN2B1 MAP1A MAP1LC3B2 MAP4K1 MAST3 MATK MCEE MCOLN1 MEF2B MEF2D MEFV METTL2A MFNG MGAT1 MIPOL1 MKNK1 MMP25 MMP9 MOB1B MOB3A MOB3C MPEG1 MPP1 MS4A14 MS4A4A MS4A7 MSR1 MTA3 MUC21 MYH1 MYL9 MYO1F MYO9B MZB1 N4BP3 NAIP NAPEPLD NAPSA NCF1 NCF2 NCF4 NCR1 NFAM1 NFATC2 NFKBIA NFKBID NFKBIE NINJ1 NKG7 NLRP12 NLRP3 NOD2 NRROS NUDT15 OAT OCLN OLFM4 OSCAR OSM OVOL1 P2RX1 P2RX7 P2RY12 P2RY13 P2RY14 PALB2 PARVG PAWR PDCD1LG2 PDE10A PEG10 PEPD PEX5L PIK3C2G PIK3CD PIK3R6 PILRA PIM2 PIP4K2A PLA2G15 PLA2G4E PLA2G4F PLD3 PLEK PLEKHG4B PLEKHO1 PLEKHO2 PMPCB PNPLA6 PNRC1 POLR1A POLR2J2 PON2 POU2F2 POU2F3 PPM1M PPP1R16B PPP1R18 PRAM1 PREX1 PRF1 PRKCB PRKCD PRSS48 PSPH PSTPIP1 PTCD3 PTGER4 PTGS1 PTK2 PTPN22 PTPN6 PTPN7 PTPRC PTPRO PYHIN1 PZP RAB32 RAB37 RAC2 RAPGEF1 RASAL3 RASEF RASGRP2 RASGRP4 RCSD1 RELT RENBP RGS10 RGS19 RHOG RIMS2 RIN3 RINT1 RIPK3 RIPOR2 RNASE2 RNASE6 RNASET2 RNF125 RNF128 RNF166 RNF38 ROS1 RTKN2 RUNX3 S100A7 S1PR1 SAA2 SACK1A SAMD3 SASH3 SCEL SCG3 SCIMP SEC14L1 SELL SELP SELPLG SEMA4D SERPINB12 SERPINE2 SERPINF1 SH2D1A SH2D2A SH2D3C SH3BP5 SH3YL1 SHKBP1 SIGLEC12 SIGLEC5 SIGLEC8 SIGLEC9 SIPA1 SIRPB1 SIRPG SLA SLAMF6 SLC11A1 SLC15A3 SLC16A6 SLC1A3 SLC22A16 SLC23A2 SLC24A4 SLC26A5 SLC2A3 SLC2A5 SLC6A11 SLC7A7 SLCO2B1 SLURP1 SMAP2 SNCA SNX20 SOAT1 SP140 SPI1 SPN SPP1 STAP1 STAT4 STAT5A STK10 STK4 SULF2 SULT1B1 SUN2 SYT14 TAGAP TBX21 TBXAS1 TCN2 TDRD9 TENT5C TFE3 TGFB1 THEMIS2 TIMP1 TLN1 TLR4 TLR7 TLR8 TM6SF1 TMC7 TMC8 TMEM150B TMEM273 TMEM71 TMSB4X TNF TNFRSF10C TNFRSF1B TNFSF13B TNFSF8 TNNT2 TPP1 TRAF3IP3 TRIP13 TRPM2 TSPAN33 TXNDC2 USP11 VCAM1 VCAN VENTX VGLL1 VKORC1L1 VNN2 VSIG4 VWDE WAS WBP2 WDR4 WDR74 WIPF1 XDH ZAP70 ZBED8L ZBP1 ZFP36L2 ZFYVE28 ZMIZ1 ZMYND15 ZNF385B ZNF514 ZNF544 ZNF551 ZNF587B ZRANB3
Column: 41598_2025_90817_MOESM2_ESM.xlsx-Table4-Supplementary_Tables_4_Differentially_expressed_genes_between_the_immunotherapy_response_group_and_the_non-response_group_in_NSCLC_GSE126044

Genes (60): AAK1 ANXA1 ANXA2 BASP1 BCL11B CCL4 CCL5 CD1C CD2 CD247 CD3D CD52 CD6 CD7 CD74 CD79A CLEC2B CST7 CYBB FCRL4 FCRL5 FYN GRB2 GZMK HERPUD1 HSPA1A HVCN1 ICOS ID2 IFI44L IL32 IL4R IL7R IRF2BP2 ITK KLRB1 LAPTM5 LEPROTL1 MEF2C MS4A1 NELL2 PLD4 PLEK PNOC POU2F2 RALGPS2 RPS26 RPS3 S100A11 S100A6 SEMA7A SLFN5 SPIB SPOCK2 SRGN SYNE2 TBCB TCF4 TCL1A TNFAIP3
Column: 41598_2025_90817_MOESM2_ESM.xlsx-Table6-Supplementary_Tables_6_Differentially_expressed_genes_between_the_POU2F2_B_cells_group_and_the_POU2F2-_B_cells_group_in_NSCLC_GSE139555

Paper: PMC11850725
